Paper: PMC11876053
Gene lists read by software from the paper's tables and supplementary files (Rummagene). Names were converted to human gene symbols, whatever the organism studied; row order is not kept.

Column: Table1.xlsx-genesets-Unnamed_2
Genes (6): AANAT BMAL2 ADORA2A ADA CHRNB2 BMAL1

Column: Table1.xlsx-genesets-Unnamed_3
Genes (11): CLOCK ATOH7 BHLHE40 BMAL1 CRH ADCY1 AZIN1 BMAL2 ADORA1 ATR ADA

Column: Table1.xlsx-genesets-Unnamed_4
Genes (13): ATF2 GHRH BHLHE41 ADCY1 CIPC CRY1 ADORA2A BMAL2 BHLHE40 BTBD9 AVP ADORA1 BTG1

Column: Table1.xlsx-genesets-Unnamed_5
Genes (14): BTRC AVP CLOCK GHRHR CRH ADRB1 ADIPOQ CRTC1 GHRL CBX3 ADORA2A BHLHE40 CHEK1 CRY2

Column: Table1.xlsx-genesets-Unnamed_6
Genes (13): BHLHE40 BTBD9 CHRNB2 BHLHE41 CEBPB ADORA1 CRH CSNK1E SRD5A1 CLOCK GHRL ADRB1 CRY1

Column: Table1.xlsx-genesets-Unnamed_7
Genes (13): CARM1 CRH BMAL1 PER1 ADORA2A CLDN5 CHRNB2 FBXW11 CRY1 STAR MTNR1B BHLHE41 CRY2

Column: Table1.xlsx-genesets-Unnamed_8
Genes (14): CRY2 NPY2R BTRC DRD2 AGRP CRH FBXL12 AZIN1 CLOCK CSF2 BMAL2 CHD9 CSNK1D GHRH

Column: Table1.xlsx-genesets-Unnamed_9
Genes (12): BTG1 AHCY CSNK1E CSF2 CLOCK FBXL17 CARM1 GHRL CRY1 DRD2 ATG7 GHRHR

Column: Table1.xlsx-genesets-Unnamed_10
Genes (11): CBX3 CRY2 PASD1 AHR CREBBP DRD2 CHD9 NPAS2 DRD3 GHRL ATOH7

Column: Table1.xlsx-genesets-Unnamed_11
Genes (13): DAZAP2 GHRH CEBPB FBXL22 BHLHE40 DRD3 NR1D1 PER2 DBP CLOCK ARNT NONO MTNR1B

Column: Table1.xlsx-genesets-Unnamed_12
Genes (13): DNAJA1 NPAS2 NKX2-1 GHRHR GHRH PIWIL2 PER1 BTRC CLDN5 CPT1A ARNT2 FBXL3 F7

Column: Table1.xlsx-genesets-Unnamed_13
Genes (13): CCAR2 GHRL EIF4G2 DAZAP2 PER2 GHRHR FBXL6 CREB1 HELZ2 NR1D1 BMAL1 NLGN1 SFPQ

Column: Table1.xlsx-genesets-Unnamed_14
Genes (13): PER1 PER3 BMAL2 SIN3A NPS DNAJA1 GHRL FBXL8 KLF15 CDK1 HCRTR2 CREBBP ERC2

Column: Table1.xlsx-genesets-Unnamed_15
Genes (11): ATF4 ETV6 PER2 MTNR1B SUV39H1 MED1 NPY2R CREM CHRNB2 EIF4G2 GNA11

Column: Table1.xlsx-genesets-Unnamed_16
Genes (12): ATF5 TIMELESS G0S2 SUV39H2 CIPC NLGN1 NAMPT ERC2 CRTC1 GNAQ RORA NMU

Column: Table1.xlsx-genesets-Unnamed_17
Genes (11): NCOA1 CLOCK ATOH7 ID2 NPY2R GFRA1 ETV6 RORC NMU WDR5 CRTC2

Column: Table1.xlsx-genesets-Unnamed_18
Genes (10): NCOA2 THRAP3 PER3 NPS CRTC3 MTA1 CREB1 GSTM3 AVP G0S2

Column: Table1.xlsx-genesets-Unnamed_19
Genes (9): GSTP1 NR2F6 PTGDS GFRA1 BHLHE40 NCOA6 NPY2R CREM CRY1

Column: Table1.xlsx-genesets-Unnamed_20
Genes (9): NOCT CRY2 H2BC15 BHLHE41 GSTM3 OPN5 CRH NR1D1 SRD5A1

Column: Table1.xlsx-genesets-Unnamed_21
Genes (9): BTBD9 GSTP1 STAR NPAS2 HERPUD1 CRTC1 CSNK1D PER3 PDE6B

Column: Table1.xlsx-genesets-Unnamed_22
Genes (8): CSNK1E BTRC PPARA PER1 CRY1 PTGDS HLA-DMA H2BC15

Column: Table1.xlsx-genesets-Unnamed_23
Genes (7): HERPUD1 HSPA8 CUL1 CRY2 CARTPT PER2 RXRA

Column: Table1.xlsx-genesets-Unnamed_24
Genes (7): CSF2 CAVIN3 PER3 DBP IDI1 HLA-DMA SERPINE1

Column: Table1.xlsx-genesets-Unnamed_25
Genes (7): CCAR2 HSPA8 SMARCD3 CSNK1D PHLPP1 ELOVL3 KLF9

Column: Table1.xlsx-genesets-Unnamed_26
Genes (6): TBL1X PML CDK4 CSNK1E EP300 IDI1

Column: Table1.xlsx-genesets-Unnamed_27
Genes (7): MYF6 F7 DRD2 CHRM1 TBL1XR1 KLF9 PPP1CA

Column: Table1.xlsx-genesets-Unnamed_28
Genes (6): CHRNB2 FBXL3 PPP1CB DRD3 NCKAP1 TGS1

Column: Table1.xlsx-genesets-Unnamed_29
Genes (6): HDAC3 DRD4 PPP1CC CIART MYF6 NCOA4

Column: Table1.xlsx-genesets-Unnamed_30
Genes (6): RBM4 EZH2 NR1D2 HELZ2 CIPC NCKAP1

Column: Table1.xlsx-genesets-Unnamed_31
Genes (6): PER1 FBXL12 CLDN4 RBM4B NCOA4 HIF1A

Column: Table1.xlsx-genesets-Unnamed_32
Genes (6): CLOCK KLF15 NR1D2 SIK1 FBXL17 PER2

Column: Table1.xlsx-genesets-Unnamed_33
Genes (5): PIGF MED1 PER2 SOX14 CPT1A

Column: Table1.xlsx-genesets-Unnamed_34
Genes (6): TP53 PIGF FBXL22 CREB1 PPP1R3C MEF2C

Column: Table1.xlsx-genesets-Unnamed_35
Genes (6): PPP1R3C USP2 CREM FBXL3 PPP2CB MEF2D

Column: Table1.xlsx-genesets-Unnamed_36
Genes (5): PSMA4 FBXL6 NAMPT CRH PPP2CB

Column: Table1.xlsx-genesets-Unnamed_37
Genes (5): PURA CRTC1 NCOA1 FBXL8 PSMA4

Column: Table1.xlsx-genesets-Unnamed_38
Genes (5): QKI FBXW11 NCOA2 CRX PURA

Column: Table1.xlsx-genesets-Unnamed_39
Genes (5): NCOA6 FBXW7 RBPMS QKI CRY1

Column: Table1.xlsx-genesets-Unnamed_40
Genes (5): NCOR1 GHRH RBPMS CRY2 SF3A3

Column: Table1.xlsx-genesets-Unnamed_41
Genes (5): NFIL3 CSNK1D SF3A3 GHRHR STBD1

Column: Table1.xlsx-genesets-Unnamed_42
Genes (5): CSNK1E NOCT SUMO1 GHRL STBD1

Column: Table1.xlsx-genesets-Unnamed_43
Genes (5): CST3 SUMO3 SUMO1 NPAS2 GNA11

Column: Table1.xlsx-genesets-Unnamed_44
Genes (5): SUMO3 NR1D1 GNAQ TAB2 CUL1

Column: Table1.xlsx-genesets-Unnamed_45
Genes (5): TAB2 TOB1 GSK3B NR3C1 DBP

Column: Table1.xlsx-genesets-Unnamed_46
Genes (5): HCRTR2 DDC TUBB3 TOB1 NRIP1

Column: Table1.xlsx-genesets-Unnamed_47
Genes (5): TUBB3 HDAC3 UCP3 PER1 DDX5

Column: Table1.xlsx-genesets-Unnamed_48
Genes (5): UGP2 UCP3 DHX9 HNF4A PER2

Column: Table1.xlsx-genesets-Unnamed_49
Genes (5): PPARA VAPA UGP2 HNRNPD DRD1

Column: Table1.xlsx-genesets-Unnamed_50
Genes (5): DRD2 VAPA ID2 ZFR PPARGC1A

Column: Table4.xlsx-Table_2-Unnamed_1
Genes (12): CDK1 BMAL2 TOP2A EGR1 PER1 KLF15 SFTPC TIMELESS TUBB3 CLDN5 HLA-DMA PTGDS
